Gene lists read by software from the paper's tables and supplementary files (Rummagene). Names were converted to human gene symbols, whatever the organism studied; row order is not kept.

Genes (55): BCL2A1, C5AR1, CCN4, CCR1, CD14, COL12A1, COL15A1, COL4A1, COL4A2, COL7A1, CSF3, CSF3R, CXCL6, CXCL8, CXCR1, CXCR2, CYP26B1, CYRIA, FGR, ICAM1, ICAM3, IL11, IL13RA2, IL18RAP, IL1B, IL1R2, IL1RN, IL24, IL33, IL6, IL7R, ITGA5, MAP2K2, MMP1, MMP3, NOX1, NR3C2, PARM1, PLAU, PTGS2, S100A12, S100A4, S100A8, S100A9, SELE, SELL, SOCS3, TGFBI, TLR1, TLR2, TNF, TNFRSF11B, TREM1, WNT2, WNT5A
Column: jjab085.nxml--Gene
Caption: member 2 [NR3C2], and prostatic androgen-repressed message-1 [PARM-1], defined UC1 from UC2143 [Figure 3, **Table 2**]  All UC1 and UC2 genes. This table summarises all the genes in UC1 and UC2 clustering together with possible implications in colitisPARM1NR3C2NOX1MAP2K2COL15A1COL12A1COL4A1COL4A2COL7A1MMP3MMP1WNT5AWNT2WISP1IL6IL24IL11IL1BIL33IL1R2IL1RNIL7RIL18RAPIL13RA2TNFTNFRSF11BCSFF2RBCSF3CSF3RTGFBISOCS3TREM1CXCR2ICAM1ITGA5CXCR1CXCL8CXCL6CCR1ICAM3TLR1TLR2CD14S100A4S100A9S100A8S100A12PLAUC5AR1SELLSELEFGRBCL2A1PTGS2CYP26B1FAM49A

Paper: PMC8575046
